Gene lists read by software from the paper's tables and supplementary files (Rummagene). Names were converted to human gene symbols, whatever the organism studied; row order is not kept.

Genes (177): MTMR4, ARFGAP1, PTP4A3, VHL, FZR1, TUBG1, KRAS, CCND2, ACACA, TACC1, CYLD, RIC3, UHRF1, RASSF1, SOX4, USP2, HDAC6, GMNN, FEZ1, USP4, FAM131B, TOM1, DACH1, ATXN3L, CELA2B, USP20, CD6, NSD2, WAC, KLRG2, CUL3, CDC20, MTMR7, IFNLR1, NME1, KHDRBS2, NFKB1, PUM2, APEX1, DDHD1, KIRREL2, UCHL3, PRKN, KLHL18, ARL2, HMMR, TPX2, PPP6R2, PSRC1, MYCN, GADD45A, RIOK1, TIMELESS, LATS2, RHOJ, EFTUD2, MYC, ESR1, INCENP, CIC, IKBKB, PPP1CC, UBE2C, NFKBIA, FASN, USP33, ERBB2, ARPC1B, YOD1, BRCC3, TP73, SLC31A1, SCYL3, TMEM169, USP10, CDC37, SRPK1, LBHD1, TP53, RELA, XPO1, CBLC, SOX3, PTPN23, FOXP1, USP13, USP6, SPOP, EIF3F, DLGAP5, USP42, USP28, CPEB1, PRKCSH, USP7, NEDD9, PLEKHA4, CITED1, HIF1A, PTTG1, PDGFRA, USP21, PML, DAB2, UBQLN2, BRCA1, USP40, RIT1, CEP128, UBE2I, USP37, BCL2L11, MAP2K3, TCF3, DNAAF8, MYSM1, OTUB1, NF2, USP11, PPP1CA, PLA2G10, PNMA2, MAPK6, EGLN3, AURKC, RHOC, PLK3, OTUD7A, TNFAIP3, OTUD5, CEP192, PAK5, PLK1, TFAP2A, AURKA, FBXW7, USP5, PTPN5, BARD1, CNTROB, AURKB, SRPK2, PPP6R3, UBE2N, AJUBA, ABCB7, RHOB, PARP10, MYCL, FANCA, OTUD3, JOSD1, EGFR, H4C1, SNW1, MTMR3, APP, CHFR, PAX8, OTUD7B, BRD4, BRAF, AURKAIP1, ATXN10, PTPRD, EHMT2, GSK3B, OTUD1, CDC27, NDUFA10, FAXC, USP44, PPP1CB, RANBP3, ZNRD2, OTUD6A, USP17L2
Column: mmc2.xlsx-BIOGRID-GENE-112666-4_4_213_tab-Official_Symbol_Interactor_A
Caption: Multimedia component 2

Genes (542): TUBG1, TCOF1, DKK3, BIRC5, LEF1, ZGPAT, TRRAP, CHUK, MTMR4, TLK2, SP110, BTRC, CENPE, ODF2, DHX36, HSPA4, FANCA, TP53, NCOR2, STAT2, USP9X, PEBP1, ZNF326, CENPK, MAPRE3, SET, DYNLL1, S100A11, PAX4, CDKN2A, AKAP8, MAPRE2, KNOP1, SPOP, FBXW7, RFXANK, TARBP2, RBM4, BTK, SUPT20H, PSMA5, SEC16A, GOLGA8R, AIMP1, PTTG1, ERRFI1, POU4F3, GADD45GIP1, LSM14B, ILF3, LARP1, DOCK8, PAX8, SNX3, LARP4B, MRPL13, MDM2, RNPEP, YY1, RPL37, FZR1, RAC2, RPS5, RPS4X, GTF3C4, MBP, PSMB3, LIG1, PACSIN2, CPEB1, EGFL7, HERC2, MED16, TP73, PSEN2, BRCA1, SOX18, CEP128, BEX2, RSRC2, SEC61B, RPL27, NKX1-1, MRPL28, PPP6R3, H2AZ2, TOLLIP, CTNNBL1, PPP6R2, STX17, PSMA2, PIK3R2, CLINT1, SOD2, SMC2, TMSB4X, TCERG1, UBE2L3, ATIC, WAPL, H3-4, COPS4, CNOT8, BIRC6, TACC1, HNRNPH2, FTL, XPA, MED26, RPLP2, GTF2F2, CDC16, MAPK6, SCYL1, NFXL1, AUNIP, NUMB, PPM1G, TTC4, SLC25A3, PPP1CB, PIK3CB, H3C1, TNRC6C, ZNF598, GLO1, YLPM1, MAP1S, ARPC1B, SOX30, ASCC1, TIPRL, SIN3B, CDH13, SH3GL1, HNRNPU, HEXIM1, HSPA2, CBX3, CYLC2, HNRNPR, FUS, PSMA1, MYCBP, RPS10, H1-3, SNU13, EIF3K, NANS, RASA1, DDX5, SPCS2, ZSWIM8, RPL35, PHF5A, CSNK2A1, DCTN3, FBP2, NAT2, UBR5, PCM1, PRICKLE1, NEK9, HSPA5, RBM12B, TMED10, NOP10, KIF16B, CALU, DCTN1, TAF9, ZKSCAN2, PYGL, RASSF1, TIMM13, AIMP2, DICER1, CTPS1, PUM2, MFAP4, IKBKG, STMN1, FKBP5, SNX9, MRPL16, PML, NDUFB4, EEF2, HSPA9, ATP6V1E1, AKR7A2, MIB1, EIF4H, C11orf58, UBA2, ACACA, SRP9, COPA, RAPGEF6, KIF2C, LATS2, COPRS, ACIN1, ANGPTL4, NDC80, MBD3, CEP192, ANAPC7, RPL26L1, MPHOSPH10, AKAP8L, MAP3K20, MTA3, UFC1, TUBA1C, MRPL24, SCO2, DIABLO, SMARCA4, APP, UIMC1, MRPS22, TFAP2A, VPS29, TPT1, EPRS1, CDC23, HEMGN, MAP2K1, PDS5B, HNRNPA2B1, PRRC2C, TSTD2, PSMC3IP, IGF2BP3, KLHL18, BCL2L1, CDK8, HNRNPF, HBB, TBC1D2, VHL, RBM6, DOCK7, GMPS, SORL1, MDH1, NOP58, MAP3K5, NUCLEOLIN, MSANTD4, CDC37, AMER1, SAFB, PTGES3, DDB1, SHMT2, RPIA, GSTO1, SDAD1, TRIM28, HMMR, CTNNB1, HSP90AA1, SNX18, NSD2, AASDHPPT, TCEAL2, CNOT7, MYT1, RPS27, KLF4, ZNFX1, RPL30, MAPRE1, MATR3, TXNDC5, EPS15, CEBPZ, PSMA6, PITHD1, RPS3, INCENP, GTF3C2, S100A14, PPP6C, G3BP1, USP47, HSPD1, SLC3A2, REL, TIMELESS, SRFBP1, ILF2, PSMB7, ESR1, SPI1, OSBPL6, TBX10, GFI1, MRPS35, IFI16, HECTD1, CHFR, EIF1AX, HSP90AB1, SNRPD1, TFAP2B, NCBP2, CEP295, ASPM, MECR, SSRP1, COX5A, HEATR5B, FRY, HARS2, GSTP1, ZFHX3, DDHD1, CRBN, MYCN, UBA1, RPL22, GPI, CSN2, RPL11, UHRF1, ELAVL1, THRSP, NTMT1, HECTD3, WIF1, PPP1CA, GADD45A, LSM12, LRCH3, MYT1L, DCAF7, OBI1, PNISR, HDAC6, NUDT16L1, MDN1, SUGP2, CNTRL, TMEM109, WDR35, CEP131, TGFB1, MYCBP2, SEC61G, HSPA1A, OSBPL3, GMNN, REST, SQSTM1, ELOF1, AJUBA, SETD2, SIRT7, YBX1, TRIM27, ATRX, CNBP, KLK5, ARFGAP1, U2SURP, CNOT12, CALCOCO1, SLBP, NOP53, CTNND1, NFKB1, IGFBP3, SEC23IP, SLIRP, CTCFL, PSMB1, SKP1, NIN, UQCC2, SYNRG, PDLIM2, MAPK3, TPX2, MAD2L1, UTP6, SFRP4, TUBB4B, HNRNPK, PTP4A3, UBB, TACC3, ATAD3B, DCTPP1, HSPA8, IKBKB, NDUFA10, ACTR1A, LYPD3, UBL5, EZR, ZMYM1, RPL36, ENTR1, ANP32B, PCMT1, LRPPRC, NUF2, BAAT, ITPKC, TRMO, BLID, IGF2BP1, RRP7A, TSN, GPX1, PPP3R2, CEBPB, IARS1, ARHGAP45, AURKA, CORO2A, CNOT2, RPS11, TUBB, NCAPG, TSC1, EPSTI1, TFCP2, DHX9, EXOSC6, ITGB1BP1, HNRNPDL, TRIP6, BRIX1, CEP97, CHMP5, SURF6, EXOSC2, SWT1, SRSF10, RPLP0, RBM27, LARP7, COX5B, HNRNPA1, CCNE1, IRS4, LYZ, USP2, PPP1CC, EPHA2, NPM1, ZNF24, AATF, MTMR3, AKT1, HNRNPD, FUBP3, GSK3B, MRTO4, TNRC6B, ESS2, COPG1, PREP, BCAP31, PASK, CNOT9, LIMD1, GTF2E1, SREBF2, NAA50, ZNF189, SART3, CNOT1, EEF1A2, RAB10, OTUD6A, VCL, SGPL1, KCTD20, WDR62, NUMA1, EEF1A1, EPS15L1, EIF4E2, PARP10, PRDX4, ETV6, PSMB5, FTH1, AURKB, PRMT3, GAPVD1, FOXP1, ARPC2, TMCO1, PFKM, TLK1, UBTF, FBN2, WAC, TEAD2, TOM1, CPSF3, RPL38, SCGB3A1, SNRPA, PITX1, PDCD6, TCEAL4, CEP55, RPL23, NME1, ENY2, THRAP3, ZZEF1, PITRM1, FOXF1, EMC1, PLK1, MVP, PPP2CB, RPS19, FBXO30, STK11, RPS16, CEBPA, PMF1, TRIM9, ZNF510, UBE2N, RPS14, RPL12, HDAC2, TARS1, PEAK1, SNRNP70, RPS3A, MBTPS2
Column: mmc2.xlsx-BIOGRID-GENE-112666-4_4_213_tab-Official_Symbol_Interactor_B
Caption: Multimedia component 2

Genes (10): PHRF1, CCDC88A, SRA1, RBM26, SCML1, ADGRG1, RNH1, MTCL1, SYNE3, CYP1A1
Column: mmc1.xlsx-shA_36h_vs_shA_0h_A3SS-ensg_id; mmc1.xlsx-shA_36h_vs_shA_0h_A3SS-gsymbol
Caption: Multimedia component 1

Genes (8): TECPR1, HERC1, OSBPL9, IRF3, SDR39U1, UBQLN1, CXXC1, ERCC3
Column: mmc1.xlsx-shA_36h_vs_shA_0h_A5SS-ensg_id; mmc1.xlsx-shA_36h_vs_shA_0h_A5SS-gsymbol
Caption: Multimedia component 1

Genes (16): PI4KB, NF2, ACOX1, ING4, ZBTB38, WDR25, MGLL, PGAP2, PUM1, PIGF, COQ5, TSPAN4, TASOR2, THEMIS2, FANCA, RBM23
Column: mmc1.xlsx-shA_36h_vs_shA_0h_MXE-ensg_id
Caption: Multimedia component 1

Genes (17): RBM23, WDR25, MGLL, COQ5, PUM1, THEMIS2, PI4KB, ACOX1, TSPAN4, FANCA, ING4, TASOR2, NF2, PGAP2, NBPF20, ZBTB38, PIGF
Column: mmc1.xlsx-shA_36h_vs_shA_0h_MXE-gsymbol
Caption: Multimedia component 1

Genes (25): RACK1, MITD1, AP1G2, SCART1, IQCC, ALDH3B1, RND3, GLYR1, NOP2, MAPKBP1, RAB11FIP1, RRP12, POLM, KLF4, ZNF598, KAT8, FTSJ1, WDR19, CDC16, POMGNT1, KRI1, NAPRT, EED, PHF8, ANKRD52
Column: mmc1.xlsx-shA_36h_vs_shA_0h_RI-ensg_id
Caption: Multimedia component 1

Genes (26): WDR19, RACK1, POMGNT1, POLM, ANKRD52, NAPRT, IQCC, HFE, KLF4, FTSJ1, RRP12, PHF8, CDC16, EED, NOP2, GALT, MAPKBP1, KRI1, AP1G2, GLYR1, MITD1, ZNF598, RAB11FIP1, RND3, ALDH3B1, KAT8
Column: mmc1.xlsx-shA_36h_vs_shA_0h_RI-gsymbol
Caption: Multimedia component 1

Genes (45): ERMP1, MRM2, TPM3, DDX5, ACOX1, UPF3B, DNAJC27, PHF3, LONRF1, FIP1L1, ANAPC11, TSPAN4, SLC7A6, APTX, CUTC, RIT1, BEX3, NPIPB5, TUSC2, SETD9, PI4KB, MRPL42, INPP5K, PITX2, VCF1, TASOR2, ARL16, AP4B1, MFF, TRIP6, LONRF3, RIN1, NPIPB4, DYRK2, SCML1, BCL2L11, MPRIP, TRPC1, CDC14B, ZFAND6, METTL23, MED15, PDLIM4, ZNF337, NEDD4
Column: mmc1.xlsx-shA_36h_vs_shA_0h_SE-ensg_id
Caption: Multimedia component 1

Genes (55): VKORC1, MED15, UPF3B, RIN1, SLC7A6, VCF1, FIP1L1, PALB2, RIT1, MFF, ZFAND6, INPP5K, ACACA, MAP4, ZNF337, RRP7A, MPRIP, PITX2, PI4KB, LONRF3, NPIPB3, MTG2, TRIP6, NBPF8, TMEM126B, DNAJC27, APTX, TPM3, CUTC, ACOX1, DYRK2, LONRF1, ANAPC11, TRPC1, BEX3, MRM2, SCML1, PHF3, ZNF678, SETD9, MRPL42, NEDD4, TUSC2, METTL23, ERMP1, ARL16, TASOR2, DDX5, TSPAN4, AP4B1, STX3, PDLIM4, CDC14B, BCL2L11, PLA2G12A
Column: mmc1.xlsx-shA_36h_vs_shA_0h_SE-gsymbol
Caption: Multimedia component 1

Genes (10): PRDM5, CIC, ASB8, TELO2, MYEOV, SLIRP, USP33, GLRX, NFKBIA, TBCA
Column: mmc1.xlsx-shA_72h_vs_shA_0h_A3SS-ensg_id
Caption: Multimedia component 1

Genes (12): TBCA, USP33, POMGNT1, SLIRP, ASB8, MAP4, MYEOV, PRDM5, CIC, TELO2, NFKBIA, GLRX
Column: mmc1.xlsx-shA_72h_vs_shA_0h_A3SS-gsymbol
Caption: Multimedia component 1

Genes (11): NOP56, RPS20, TRIM13, UBQLN1, LETMD1, INPP4A, CRK, USP8, TMCO1, CXXC1, PIP4P1
Column: mmc1.xlsx-shA_72h_vs_shA_0h_A5SS-ensg_id
Caption: Multimedia component 1

Genes (13): NOP56, TRIM13, LETMD1, CXXC1, CRK, UBQLN1, RPS20, HTR7, TTC27, USP8, PIP4P1, TMCO1, INPP4A
Column: mmc1.xlsx-shA_72h_vs_shA_0h_A5SS-gsymbol
Caption: Multimedia component 1

Genes (24): ANKRD11, CHURC1-FNTB, DTNB, TASOR2, STAU2, LPP, DAGLB, MARK3, EVA1A, METTL1, MAEA, IFT22, LARP4, KCTD10, LETMD1, AKAP13, TGM2, VPS26A, MDM2, CEP20, INTS10, LYRM1, ANP32E, CTNND1
Column: mmc1.xlsx-shA_72h_vs_shA_0h_MXE-ensg_id
Caption: Multimedia component 1

Genes (25): LYRM1, MDM2, INTS10, DAGLB, VPS26A, CTNND1, ANKRD11, STAU2, MAEA, TGM2, LPP, TASOR2, EVA1A, METTL1, ANP32E, DTNB, MARK3, CEP20, NBPF20, IFT22, KCTD10, CHURC1-FNTB, AKAP13, LARP4, LETMD1
Column: mmc1.xlsx-shA_72h_vs_shA_0h_MXE-gsymbol
Caption: Multimedia component 1

Genes (15): PRPF39, BCKDHB, DGCR8, DXO, DBNL, RACK1, VPS13B, BCS1L, POMGNT1, DUSP28, HNRNPH1, ZSWIM8, CDC16, CFH, DGAT1
Column: mmc1.xlsx-shA_72h_vs_shA_0h_RI-ensg_id
Caption: Multimedia component 1

Genes (17): DGAT1, HNRNPH1, VPS13B, CFH, DGCR8, BCS1L, RACK1, DBNL, POMGNT1, CDC16, DXO, BCKDHB, PRPF39, RPS17, MSTO1, ZSWIM8, DUSP28
Column: mmc1.xlsx-shA_72h_vs_shA_0h_RI-gsymbol
Caption: Multimedia component 1

Genes (60): ALKBH2, NPIPB5, GULP1, EDEM2, PAN3, ACOX1, NPIPB4, FOSL1, BTRC, FIP1L1, PYCR1, WDR6, ZNF638, R3HDM1, PAK4, MIS18BP1, PLEKHA3, ANKRD33B, TSPAN4, GGA3, GBA2, MTDH, POFUT2, RBM4, PHF3, CHCHD7, GALNT11, GGCT, DTNB, NSD2, UCHL5, KCTD9, USF2, DDX5, STAU2, RHBDD1, CTNND1, KLHL2, UPF3B, NDUFV3, PIEZO1, GOLGA4, TCF20, HSPA8, PCNX4, PPP4R1, TRIP6, ZFAND6, DCUN1D4, CCDC88A, FBXL13, KCTD20, PRPF39, RBSN, ATM, EMC4, DLG1, TINF2, SIRAL2, PARPBP
Column: mmc1.xlsx-shA_72h_vs_shA_0h_SE-ensg_id
Caption: Multimedia component 1

Genes (73): EMC4, EDEM2, KCTD9, DTNB, TRIP6, ALKBH2, NPIPB3, GALNT11, ZNF678, NSD2, DCUN1D4, DLG1, EMP1, DDX5, WDR6, NBPF15, GOLGA4, CTNND1, MIS18BP1, PLEKHA3, ACACA, TCF20, PAN3, STAU2, DAXX, SIRAL2, MAZ, UPF3B, ZFAND6, ZNF638, CCDC88A, RHBDD1, UCHL5, PCNX4, RBSN, NDUFV3, CHCHD7, PAK4, RBM14, PYCR1, PPP4R1, NBPF8, GGCT, VKORC1, PHF3, RPH3AL, GBA2, R3HDM1, GULP1, KCTD20, GGA3, MAP4, PIEZO1, MTDH, FOSL1, USF2, TSPAN4, PPP3CC, PARPBP, ACOX1, FBXL13, POFUT2, ATM, BTRC, TINF2, PRPF39, ANKRD33B, KLHL2, RHNO1, HMGA1, FIP1L1, RBM4, HSPA8
Column: mmc1.xlsx-shA_72h_vs_shA_0h_SE-gsymbol
Caption: Multimedia component 1

Paper: PMC10320321
